Paper: PMC9422251
Gene lists read by software from the paper's tables and supplementary files (Rummagene). Names were converted to human gene symbols, whatever the organism studied; row order is not kept.

Column: ERC-22-0045.nxml--Gene_symbol
Caption: (http://mirdb.org) database revealed a total of 353 predicted targets. The top 25 ranked targets (**Table 3**)  Predicted gene targets of miR-3156-5p according to miRDB (http://mirdb.org). In total, there were 353 predicted targets, the top 25 of which are shown, ranked by their assigned target scoreDIPK2ACDC123SESTD1PLAG1C3orf38KLHL11CHAC2KCNJ16PMLRAP1APOLR3GRAB27AROCK2BCAT1ZNF273SDC2XRN1TACC1NIPAL2LYZZNF711CNOT7SDF2SKAP2MORF4L2
Genes (25): CDC123 SKAP2 XRN1 TACC1 SDF2 DIPK2A CNOT7 LYZ NIPAL2 ZNF711 MORF4L2 C3orf38 PML ZNF273 CHAC2 KLHL11 KCNJ16 RAP1A POLR3G SESTD1 BCAT1 RAB27A SDC2 PLAG1 ROCK2
